Paper: PMC12102165
Gene lists read by software from the paper's tables and supplementary files (Rummagene). Names were converted to human gene symbols, whatever the organism studied; row order is not kept.

Column: 41598_2025_Article_1820.nxml--Primer_sequence_5_3
Genes (7): EGFR FGF2 IL10 IL6 MMP14 MMP2 MMP9

Column: 41598_2025_1820_MOESM1_ESM.xlsx-Zona_1-Gene_Symbol
Genes (80): ANGPT1 ANKRD40 ARHGAP30 ARL6 BCL7C BEND3 C2CD2L CACNA1E CAPN1 CCDC185 CD40LG CHGB CNPY3 CP CTNNBL1 DCDC1 DNAH1 DSG2 EBNA1BP2 EPB42 EPC2 FAT3 FBXL14 FBXO38 FOXA3 FRYL GCLM GRIK2 GUK1 HEPACAM HKDC1 HSPA13 IFNK IL33 INSC KANK3 KCNB2 KRT84 LENG8 LRIG1 MAGEB16 MAP2K3 MDFI NANS OGA P2RX1 PCDH8 PDIA4 PDZD9 PIK3R1 PITPNC1 PLB1 PPP1R13L PPP1R15A PPP2R3C PRDM8 PRDX2 PRR14 RADX RUNDC3B SERPINA3 SETDB2 SF3A2 SHC2 SLC22A6 SLCO4C1 SNX9 SPATA21 SREBF2 TMEM87B TOP3A TRIM42 TRIM6 TSSK4 TSTD2 TUBGCP4 UBR4 ZNF30 ZNF311 ZNF469

Column: 41598_2025_1820_MOESM1_ESM.xlsx-Zona_2-Gene_Symbol
Genes (34): AARS2 ACSL4 ANKRD31 CC2D2A CCDC152 CCDC154 CDK2AP1 CEBPZ CHCHD7 CIMAP2 CSNK1G2 DBT DMXL2 ENPP4 F2 ITIH4 KLHDC10 KPNA3 LRRN3 MUC5AC PIRT PLEKHN1 PPEF1 PPM1F PRR3 PRRC1 SERPIND1 SLC25A31 TDRD12 TFRC THOC1 TMEM94 TOR1AIP1 ZNF276

Column: 41598_2025_1820_MOESM1_ESM.xlsx-Zona_3-Gene_Symbol
Genes (21): AFAP1L1 AGFG2 ANXA6 ARCN1 AZGP1 DBN1 DEK LY6D NLRP13 NUTF2 PLEKHG2 RAB5B RFXAP RITA1 S100A4 SAMD9L SPTB TECR TLN1 TNKS ZYX

Column: 41598_2025_1820_MOESM1_ESM.xlsx-Zona_4-Gene_Symbol
Genes (9): ACTN1 ALDOA BOP1 CFAP92 MPP3 SLC33A1 THRA ZC3H6 ZFP69

Column: 41598_2025_1820_MOESM1_ESM.xlsx-Zona_5-Gene_Symbol
Genes (15): ACOX2 CHD1 COL21A1 CTCF ERLIN2 FADD ITGB5 LARP4B LRRC24 MECR NDRG3 NDUFS6 PIWIL1 RSPH9 TLR8

Column: 41598_2025_1820_MOESM2_ESM.xlsx-report_pg_matrix-Genes
Genes (1059): A1BG A2M AAK1 ABI3BP ACLY ACOT7 ACP1 ACTB ACTN1 ACTR2 ACTR3 ADAMDEC1 ADAMTS1 ADD1 ADD2 ADK ADPRH AFM AGT AHNAK AHSA1 AHSG AHSP AIF1 AIMP1 AIP AK1 AK2 AKR1B1 AKT3 ALB ALDH1A1 ALDH9A1 ALDOA ALDOC ALYREF AMBP ANG ANGPTL3 ANGPTL8 ANK1 ANKMY2 ANTXR1 ANTXR2 ANXA1 ANXA2 ANXA7 AP3B1 AP3D1 APBB1IP APEX1 API5 APMAP APOA1 APOA2 APOA4 APOB APOBR APOC3 APOC4 APOD APOE APOH APOM APPL1 APRT ARAP1 ARB2A ARCN1 ARF4 ARF6 ARHGAP1 ARHGAP17 ARHGAP18 ARHGAP25 ARHGAP4 ARHGAP45 ARHGDIA ARHGDIB ARHGEF1 ARPC1B ARPC2 ARPC3 ARPC5 ARRB1 ASAP1 ASAP2 ASPSCR1 ASRGL1 ATG3 ATIC ATP5F1A ATP5IF1 ATP6V1B2 ATP6V1C1 ATP6V1G1 AVIL AZGP1 AZU1 B4GALT1 BASP1 BAX BCHE BIN2 BLVRA BLVRB BPGM BPI BPIFA2 BPNT2 BROX BTF3L4 BTK BUB3 BZW1 C1QB C1QC C1R C1RL C1S C2 C3 C4BPA C5 C6 C7 C8A C8B C9 CA1 CA2 CAB39 CACYBP CALD1 CAND1 CAP1 CAPG CAPN1 CAPN2 CAPNS1 CAPZA1 CAPZA2 CAPZB CARS1 CASP3 CASP6 CASS4 CAST CAT CBFB CBL CBX5 CC2D1A CCAR1 CCL16 CCN2 CCT2 CCT4 CCT5 CCT7 CD14 CD5L CDC37 CDC42 CDH1 CDH23 CDH5 CDH6 CDV3 CELF2 CFB CFD CFH CFI CFL1 CFP CHAD CHGA CHI3L1 CHIT1 CHMP1A CHMP1B CHMP2A CHMP3 CHMP4A CHMP4B CHRD CILP2 CIRBP CKAP5 CKB CLCA1 CLEC11A CLEC3B CLIC1 CLIC4 CLINT1 CLIP1 CLTB CLU CMPK1 CNDP2 CNN2 CNP COL12A1 COL18A1 COL1A1 COL1A2 COL5A1 COL6A1 COL6A3 COLEC10 COMP COPG1 CORO1A CORO1B CORO1C CORO7 CP CPB2 CPN1 CPN2 CRISP3 CRK CRP CRTAC1 CSK CSRP1 CST3 CST6 CSTA CTSD CTSG CTSS CTSV CUL3 CUL5 CUTA CYB5R3 CYCS CYRIB DARS1 DARS2 DBN1 DBNL DCUN1D1 DDI2 DDX17 DDX39B DEK DENR DHDH DIAPH1 DLD DLG3 DLGAP4 DMTN DNAJA2 DNAJB2 DNAJB4 DNAJC13 DNAJC8 DNASE1L3 DNM1L DNM2 DOCK2 DOK2 DOK3 DPYSL2 DSG2 DSP DSTN DUSP3 DYNC1H1 DYNC1LI1 DYNLL2 ECM1 EDF1 EEA1 EEF1A1 EEF1B2 EEF1D EEF1G EEF2 EFEMP1 EFEMP2 EFHD1 EHBP1 EHBP1L1 EHD1 EHD3 EHD4 EIF1B EIF2A EIF2S1 EIF2S3B EIF3E EIF3J EIF3L EIF4A1 EIF4A2 EIF4B EIF4E EIF4H EIF5 EIF5B ENO1 ENPP2 ENSA EPB41 EPB42 EPN1 EPRS1 ERAP1 ERP29 ESYT1 ETF1 EVL EWSR1 EXOC4 EZR F10 F11 F12 F13A1 F13B F2 F5 F9 FAM107B FAM184B FARSB FBLN1 FBLN5 FBXO7 FEN1 FERMT3 FETUB FGA FGB FGG FGL1 FHL1 FHOD1 FIS1 FKBP1A FKBP2 FKBP3 FKBP4 FKBP5 FLII FLNA FMNL1 FN1 FN3KRP FNBP1 FRZB FSCN1 FUBP1 FYB1 G3BP1 G6PC1 G6PD GALE GALK1 GALNT2 GAPDH GBP6 GC GCLC GCLM GDF2 GDI1 GDI2 GGA1 GLIPR2 GLRX GLRX3 GLTP GMDS GMFG GMPPB GMPR GNAI2 GNPTG GOLM1 GPI GPLD1 GPX3 GPX4 GRB2 GRK2 GSN GSR H1-0 H1-1 H1-10 H1-3 H1-4 H1-5 HABP2 HAGH HBB HBQ1 HCLS1 HDGF HDLBP HGFAC HGS HIP1R HMGA1 HMGB1 HMGB2 HMGB3 HNRNPA1 HNRNPA2B1 HNRNPA3 HNRNPAB HNRNPC HNRNPD HNRNPDL HNRNPF HNRNPH1 HNRNPH3 HNRNPK HNRNPL HNRNPM HNRNPR HNRNPU HNRNPUL2 HP1BP3 HPCAL1 HPSE HPX HSP90AA1 HSP90AB1 HSP90B1 HSPA1A HSPA2 HSPA5 HSPA8 HSPB1 HSPG2 HTRA1 HYOU1 ICOSLG IDH1 IDH2 IDO1 IGFALS IGFBP2 IGFBP3 IGFBP5 IGL IL16 IL1RAP IL20RB ILF3 ILK IMPA2 INF2 INPP5D IPO5 IQGAP1 IQGAP2 IRAG1 IST1 ITGB1 ITGB2 ITGB3 ITIH1 ITIH2 ITIH3 ITIH4 ITIH5 ITSN1 JARID2 JCHAIN JPT2 JUP KANK2 KARS1 KHDRBS1 KHSRP KIF5B KLC1 KLKB1 KNG1 KPNA3 KRAS KRT1 KRT16 KRT78 KRT8 KRT82 KRTDAP KTN1 LANCL1 LASP1 LBR LCAT LCN2 LCP1 LCP2 LDHA LDHB LECT2 LGALS1 LGALS3 LGALS4 LIMS1 LMNA LMNB1 LOXL1 LPCAT2 LPL LPP LRBA LRG1 LRRC59 LRRFIP2 LSM2 LSM3 LSP1 LTA4H LTF LUC7L2 LUM LYN LYPLA2 LYZ MACROH2A1 MAGED2 MAGOH MAN1A1 MANF MAP2K1 MAP2K2 MAP2K6 MAP4 MAP4K2 MAPK1 MAPK14 MAPKAPK3 MAPRE2 MARCKS MASP2 MATR3 MDH1 MDH2 MECP2 MESD METAP2 METRNL MGAM MGAT2 MIF MINDY1 MINK1 MINPP1 MMP1 MMP19 MMP2 MMP3 MMRN1 MSN MST1 MTDH MTHFD1 MTPN MTSS1 MXRA8 MYH9 MYL6 MYLK MYO1F MYOC NANS NAP1L1 NAPA NAPG NARS1 NBL1 NCF1 NCF2 NCF4 NCK2 NEXN NHERF1 NID1 NME1 NME2 NMT1 NONO NOTCH4 NPEPPS NPLOC4 NPM1 NSF NSFL1C NT5C3A NUCB1 NUCKS1 NUCLEOLIN NUDC NUDCD3 NUDT9 NUMB NUP210L OAF OGN OLA1 OSTF1 OXSR1 PA2G4 PABPC1 PABPN1 PACS1 PACSIN1 PADI4 PAFAH1B1 PAICS PAK1 PAM PAPLN PARK7 PARP1 PARVB PCBP1 PCBP2 PCK1 PCMT1 PCNP PCOLCE PCOLCE2 PCTP PCYOX1 PDAP1 PDCD10 PDCD5 PDCD6IP PDIA3 PDIA4 PDIA6 PDLIM1 PDLIM2 PDLIM5 PEBP1 PEBP4 PFDN6 PFKL PFKP PFN1 PGAM1 PGD PGK1 PGK2 PGLS PGM1 PGM2L1 PHGDH PICALM PIN1 PIN4 PIP4K2A PITHD1 PITPNA PITPNC1 PKM PLA1A PLA2G4A PLA2G7 PLBD1 PLCB3 PLCG2 PLEC PLEK PLEKHO2 PLG PLIN3 PLPBP PLS1 PLS3 PLTP PM20D1 PMM2 PON1 PON3 POSTN PPA1 PPBP PPIA PPIB PPID PPM1A PPM1B PPM1N PPME1 PPP1CA PPP1CB PPP1CC PPP1R12A PPP1R14A PPP1R1B PPP1R7 PPP2R1A PPP2R5A PPP3R1 PPP5C PRAM1 PRDX1 PRDX2 PRDX5 PRDX6 PRKAR1A PRKAR1B PRKAR2B PRKCB PRKCD PROC PROS1 PROZ PRPS2 PRPSAP2 PRUNE1 PSIP1 PSMA7 PSMC1 PSMC2 PSMC3 PSMC5 PSMC6 PSMD11 PSMD12 PSMD13 PSMD2 PSMD4 PSMD5 PSMD7 PSMD8 PSMD9 PSME1 PSME2 PSMF1 PSTPIP2 PTBP1 PTGES3 PTK2B PTPA PTPN11 PTPN12 PTPN6 PTRHD1 PXN PYCARD PYGB PYGL PYM1 QDPR QNG1 RAB10 RAB11A RAB11FIP1 RAB11FIP5 RAB14 RAB15 RAB18 RAB1A RAB1B RAB27A RAB32 RAB35 RAB38 RAB4B RAB5B RAB6A RAB7A RAB8A RAB8B RAC1 RALB RALY RAN RANBP1 RAP1B RAP1GDS1 RARS1 RASA3 RASGRP2 RBM3 RBM8A RBMX RBP4 RCC2 RCN3 RCSD1 RDX REELD1 REEP5 REXO2 RGS10 RGS18 RHOA RHOG RNF123 ROCK2 RPIA RPL22 RPL28 RPL35 RPL5 RPLP2 RPS10 RPS16 RPS19 RPS2 RPS20 RPS25 RPS3 RPS3A RPS4X RPS7 RPS8 RPS9 RTCB S100A11 S100A12 S100A4 S100A6 S100P SAA1 SAR1B SARNP SARS1 SASH3 SCGB1A1 SCN2A SCP2 SCYL2 SDCBP SEC14L2 SEC31A SELENBP1 SEMA4B SEPTIN11 SEPTIN2 SEPTIN5 SEPTIN6 SEPTIN7 SEPTIN9 SERBP1 SERPINA1 SERPINA10 SERPINA11 SERPINA3 SERPINA5 SERPINA6 SERPINA7 SERPINB1 SERPINB10 SERPINB9 SERPINC1 SERPIND1 SERPINE1 SERPINF1 SERPINF2 SERPING1 SERPINH1 SF3B2 SFPQ SH3BP1 SH3GL1 SH3GLB1 SH3GLB2 SH3KBP1 SKAP2 SKP1 SLAIN2 SLC37A4 SLC4A1 SMAP1 SMTN SNAP23 SNCA SND1 SNF8 SNRNP70 SNRPA SNRPD2 SNRPD3 SNX15 SNX2 SNX27 SNX3 SNX5 SNX6 SOD1 SPECC1 SPINK5 SPON1 SPR SPTA1 SPTB SQLE SRC SRI SRSF1 SRSF3 SSB ST3GAL6 ST6GAL1 STAMBP STAT1 STAT3 STAT5B STIM1 STIP1 STK10 STK26 STK4 STMN1 STMN2 STOM STX11 STX12 STX7 STXBP2 STXBP5 SUB1 SUCLG2 SUGT1 SUMO2 SVIL SYK SYNCRIP SYTL1 SYTL2 SYTL4 TACC3 TAGLN2 TALDO1 TAOK3 TARS1 TATDN1 TBC1D24 TBCA TBCB TBCE TCEA1 TCERG1 TCN2 TES TF TFRC TGFB1I1 TGFBI TGFBR3 TGM3 THBS1 THBS4 TIAL1 TIMELESS TIMP2 TIMP3 TKT TLN1 TMA7 TMOD1 TMOD3 TMPO TMSB4X TNC TNFAIP8 TNXB TOLLIP TOMM34 TPI1 TPM1 TPM4 TPT1 TRAF2 TRAPPC3 TSC22D4 TSG101 TTR TUBA4A TUBB TUBB1 TUBB2B TUBB4B TUBB6 TWF2 TXN TXNDC17 TXNDC9 TXNRD1 TYK2 TYMP U2AF2 UAP1L1 UBA1 UBA5 UBAC1 UBASH3B UBB UBE2D2 UBE2I UBE2M UBE2O UBE2V1 UBE2V2 UBFD1 UBLCP1 UCHL5 UGP2 UMAD1 UNC13D UNC45A UROD USO1 USP14 USP35 USP5 VAPA VAPB VARS1 VASN VASP VAT1 VAV1 VBP1 VCL VCP VIM VNN1 VPS13C VPS25 VPS4B VTA1 VTN VWF WARS1 WAS WBP2 WDR1 WIPF1 YARS1 YBX1 YKT6 YOD1 YWHAB YWHAE YWHAQ YWHAZ ZC3HAV1 ZFAND2B ZFYVE19 ZNF207 ZYX
